Paper: PMC10583115 (part 2 of 2)
Source: Rummagene, which extracts columns of genes from supplementary tables. Genes are given as human symbols even where the study used another organism, and not in the table's order.

Column: mmc2.xlsx-Table_S1-Unnamed_5; mmc2.xlsx-Table_S1-Unnamed_8
Genes (2483): A2M, AAAS, AADAT, ABAT, ABCA1, ABCB1, ABCB11, ABCB7, ABCC1, ABCC5, ABCF2, ABCG4, ABHD4, ABI1, ABI3BP, ABL1, ACAA1, ACAA2, ACACA, ACADL, ACADM, ACADS, ACADSB, ACADVL, ACAT1, ACAT2, ACE, ACHE, ACKR3, ACLY, ACO2, ACOT2, ACOT8, ACOX1, ACSL1, ACSL3, ACSL4, ACSL5, ACSM3, ACSS1, ACTA2, ACTC1, ACTR2, ACTR3, ACVR1, ACVR1B, ACVR2A, ACVRL1, ADA, ADAM12, ADAM17, ADAM19, ADAM8, ADAMDEC1, ADCY2, ADCY6, ADD1, ADD3, ADGRA2, ADGRE1, ADGRG1, ADGRL4, ADH1C, ADH7, ADIPOR2, ADM, ADORA2B, ADRA2C, ADRM1, ADSL, AEN, AFG3L2, AGER, AGO4, AHCY, AHNAK, AHR, AIFM1, AIFM3, AIMP2, AK1, AK2, AK3, AK4, AKAP12, AKR1B10, AKT1, AKT1S1, AKT2, ALAD, ALAS1, ALCAM, ALDH1A1, ALDH1A2, ALDH1A3, ALDH3A1, ALDH3A2, ALDH6A1, ALDH9A1, ALDOA, ALDOB, ALDOC, ALOX12B, ALOX15B, ALYREF, AMACR, AMBN, AMD1, AMMECR1, AMOT, AMPD3, ANGPTL4, ANKH, ANKRA2, ANKZF1, ANO1, ANP32E, ANPEP, ANXA1, ANXA10, ANXA2, ANXA4, AOC3, AP2M1, APAF1, APC, APEX1, APH1A, APLNR, APLP1, APOD, APOH, APP, APRT, AQP7, AQP9, AREG, ARF1, ARG1, ARHGDIA, ARHGDIG, ARID4A, ARID4B, ARL4A, ARL6IP1, ARPC3, ARPC5L, ARPP21, ARRB1, ASB7, ASF1A, ASF1B, ASNS, ATAD2, ATF1, ATF3, ATF5, ATG10, ATOX1, ATP1B1, ATP2A2, ATP2B1, ATP2C1, ATP4A, ATP5F1A, ATP5F1B, ATP5F1C, ATP5F1D, ATP5F1E, ATP5MC1, ATP5MC2, ATP5MC3, ATP5ME, ATP5MF, ATP5MG, ATP5PB, ATP5PD, ATP5PF, ATP5PO, ATP6AP1, ATP6V0B, ATP6V0C, ATP6V0E1, ATP6V1B1, ATP6V1C1, ATP6V1D, ATP6V1E1, ATP6V1F, ATP6V1G1, ATP6V1H, ATP7A, ATRX, AUH, AURKA, AURKB, AVL9, AVPR1A, AXIN1, AXIN2, AXL, B3GALT6, B4GALNT2, B4GALT1, B4GALT5, BAIAP2, BAK1, BARD1, BASP1, BATF, BATF3, BAX, BCAM, BCAN, BCAP31, BCAR3, BCAT1, BCKDHA, BCKDHB, BCL10, BCL2, BCL2A1, BCL2L1, BCL2L10, BCL2L11, BCL2L2, BCL3, BCL6, BDH2, BDKRB1, BDNF, BEST1, BGN, BHLHE40, BID, BIK, BIRC2, BIRC3, BIRC5, BLCAP, BLVRA, BMF, BMP1, BMP2, BMPR1A, BMPR1B, BMPR2, BNIP3L, BOLA2, BPGM, BPHL, BRCA1, BRCA2, BRDT, BRF2, BRMS1L, BRS3, BST2, BTBD3, BTC, BTG1, BTG2, BTG3, BUB1, BUB1B, BUB3, BYSL, C3AR1, C5, C5AR1, CA12, CA2, CA4, CA6, CAB39, CAB39L, CACNA1F, CACNG1, CACYBP, CADM1, CALCB, CALCRL, CALD1, CALML5, CALR, CALU, CAMK1D, CAMK4, CANT1, CANX, CAP2, CAPG, CAPN3, CAPN9, CASP1, CASP2, CASP3, CASP4, CASP6, CASP7, CASP8, CASP8AP2, CASP9, CAT, CAV1, CAVIN1, CAVIN3, CBL, CBR1, CBR3, CBR4, CBX1, CBX3, CBX5, CBX8, CCDC106, CCL17, CCL2, CCL20, CCL22, CCL24, CCL4, CCL5, CCL7, CCN1, CCN2, CCN5, CCNA1, CCNA2, CCNB2, CCND1, CCND2, CCND3, CCNE1, CCNF, CCNG1, CCNG2, CCNK, CCNL1, CCNO, CCNT1, CCP110, CCR1, CCR4, CCR7, CCR8, CCRL2, CCSER2, CCT6A, CD14, CD1D, CD2, CD207, CD36, CD37, CD38, CD40, CD40LG, CD44, CD48, CD55, CD59, CD69, CD70, CD79B, CD80, CD81, CD82, CD83, CD86, CD9, CDA, CDADC1, CDC20, CDC25A, CDC25B, CDC27, CDC42SE2, CDC45, CDC6, CDC7, CDCA3, CDCA8, CDCP1, CDH1, CDH11, CDH13, CDH16, CDH2, CDH6, CDK1, CDK2, CDK4, CDK5R1, CDK6, CDK9, CDKAL1, CDKN1B, CDKN1C, CDKN2A, CDKN2AIP, CDKN2B, CDKN2C, CDKN2D, CDKN3, CEBPA, CEBPB, CEBPD, CEL, CELSR1, CELSR2, CENPA, CENPE, CENPF, CENPM, CETN2, CFB, CFH, CFHR2, CFL1, CFLAR, CFP, CGRRF1, CHAF1A, CHEK1, CHEK2, CHMP1A, CHRNG, CHST2, CHST3, CIDEA, CISH, CIT, CITED2, CKAP4, CKM, CKS1B, CKS2, CLCA2, CLCF1, CLDN16, CLDN8, CLEC4A, CLEC5A, CLP1, CLPS, CLSTN3, CLTC, CLU, CMKLR1, CMPK2, CNOT9, CNTFR, COCH, COL11A1, COL12A1, COL16A1, COL1A1, COL1A2, COL2A1, COL3A1, COL4A1, COL4A2, COL5A1, COL5A2, COL5A3, COL6A1, COL6A2, COL6A3, COL7A1, COL8A2, COLGALT1, COMP, COPA, COPS5, COPZ2, COQ8A, CORO1A, COX10, COX11, COX15, COX17, COX4I1, COX5A, COX5B, COX6A1, COX6B1, COX6C, COX7A2, COX7A2L, COX7B, COX7C, COX8A, COXFA4, CP, CPA2, CPB1, CPE, CPEB3, CPOX, CPT1A, CPT2, CRAT, CREBBP, CRLF1, CRLF2, CRMP1, CROT, CRYZ, CS, CSE1L, CSF1, CSF2, CSF2RA, CSF2RB, CSF3, CSF3R, CSNK1E, CSNK2B, CSRNP2, CSRP2, CST7, CSTF3, CTCF, CTH, CTHRC1, CTLA4, CTNNB1, CTPS1, CTSC, CTSD, CTSF, CTSS, CTSZ, CUL1, CUL3, CUL4A, CUL5, CX3CL1, CXCL1, CXCL10, CXCL11, CXCL12, CXCL13, CXCL2, CXCL3, CXCL6, CXCL8, CXCL9, CXCR4, CXCR6, CYB5A, CYB5B, CYB5R3, CYBB, CYC1, CYCS, CYFIP1, CYFIP2, CYLD, CYP11B2, CYP1A1, CYP39A1, CYP4A11, CYP4A22, CYP51A1, D2HGDH, DAB2, DAD1, DAP, DAP3, DAPP1, DBF4, DCBLD2, DCC, DCK, DCLRE1B, DCN, DCPS, DCTN4, DCTPP1, DCXR, DDB1, DDB2, DDIT3, DDIT4, DDX18, DDX39A, DECR1, DEF6, DEK, DENND5A, DEPDC1, DFFA, DGCR8, DGKA, DGUOK, DHCR24, DHCR7, DHFR, DHRS3, DIABLO, DIAPH3, DKC1, DKK1, DKK4, DLAT, DLD, DLGAP5, DLK2, DLL1, DLST, DMD, DNAJA1, DNAJB4, DNAJC3, DNM1L, DNMBP, DNMT1, DNTT, DNTTIP2, DOCK2, DONSON, DPYD, DPYSL2, DPYSL3, DPYSL4, DR1, DRAM1, DRC1, DSCC1, DST, DTNA, DTNB, DTX1, DTX2, DTX4, DTYMK, DUSP1, DUSP2, DUSP3, DUSP4, DUSP5, DUSP6, DUT, DVL2, E2F1, E2F2, E2F3, E2F4, E2F8, EBI3, EBP, ECH1, ECHS1, ECI1, ECI2, ECM1, ECM2, ECSIT, EDAR, EDEM1, EDF1, EDIL3, EDN1, EDN2, EED, EEF1AKMT1, EEF1E1, EFEMP2, EFHD1, EFNA1, EFNA3, EFNA5, EGF, EGFR, EGLN2, EGLN3, EGR1, EGR2, EGR3, EHD1, EHHADH, EI24, EIF1, EIF1B, EIF2AK2, EIF2S1, EIF2S2, EIF4E, ELL, ELN, ELOA, ELOVL5, ELOVL6, ELP1, EMP1, EMP3, ENG, ENO1, ENO2, ENO3, ENPP1, ENTPD7, EOMES, EPB41L3, EPHA2, EPHA5, EPHB2, EPHX1, EPRS1, EPS8L2, ERBB2, ERBB3, ERCC1, ERCC2, ERCC3, ERCC4, ERCC5, ERCC8, EREG, ERO1A, ERP29, ERRFI1, ESPL1, ETF1, ETFA, ETFB, ETFBKMT, ETFDH, ETS1, ETS2, ETV1, ETV4, ETV5, EVI5, EWSR1, EXO1, EXOSC5, EXOSC8, EXT1, EZH2, F13A1, F2, F2R, F2RL1, F2RL2, F3, FABP1, FABP2, FADS1, FADS2, FAH, FAM162A, FANCC, FAP, FARSA, FAS, FASLG, FASN, FASTKD4, FBLN1, FBLN2, FBLN5, FBN1, FBN2, FBP1, FBXO4, FBXO5, FBXW11, FBXW7, FCER1G, FDX1, FDXR, FEN1, FERMT2, FES, FEZ1, FFAR2, FGF13, FGF16, FGF17, FGF2, FGF22, FGF6, FGF9, FGFR1, FGFR3, FGGY, FGL2, FH, FJX1, FKBP1A, FKBP2, FLNA, FLT3LG, FLT4, FMO1, FMOD, FN1, FNTA, FOS, FOSB, FOSL1, FOSL2, FOXC2, FOXN3, FOXO3, FPR1, FRAT1, FSHB, FSTL1, FSTL3, FTL, FUCA1, FURIN, FUT4, FXN, FZD1, FZD5, FZD7, FZD8, G0S2, G3BP1, G6PD, GAA, GABARAPL1, GABBR1, GABRA3, GAD2, GADD45A, GADD45B, GADD45G, GALK1, GALM, GALNT3, GAMT, GAPDH, GAPDHS, GAS1, GATA1, GBE1, GBP4, GCDH, GCH1, GCK, GCLC, GCLM, GCNT2, GDNF, GEM, GFPT2, GGA2, GINS1, GINS2, GINS3, GINS4, GJA1, GLA, GLI1, GLIPR1, GLIPR2, GLRX, GLRX2, GLS2, GLUD1, GLUL, GM2A, GMPR2, GMPS, GNA14, GNA15, GNAI1, GNAI3, GNG11, GNGT1, GNL3, GOT1, GOT2, GP1BA, GP2, GPC1, GPC3, GPC4, GPD1, GPD2, GPI, GPNMB, GPR132, GPR183, GPR19, GPR3, GPR65, GPR83, GPRC5B, GPRC5C, GPX1, GPX2, GPX3, GPX4, GPX7, GRB2, GREM1, GRHPR, GRID2, GRK2, GRPEL1, GRWD1, GSDME, GSK3B, GSN, GSPT1, GSR, GSTM1, GSTO1, GSTZ1, GTF2A2, GTF2B, GTF2F1, GTF2H1, GTF2H3, GTF2H5, GTF3C5, GUCY1A1, GUCY1B1, GUCY2D, GUK1, GYPC, GYS1, H1-0, H1-2, H2AC25, H2AJ, H2AX, H2AZ1, H2AZ2, H2BC12, H2BC3, HACL2, HADH, HADHA, HADHB, HAO2, HAS1, HAS2, HAX1, HBEGF, HCCS, HCLS1, HDAC1, HDAC11, HDAC2, HDAC3, HDAC5, HDAC9, HDLBP, HELLS, HES1, HEXA, HEXIM1, HEY1, HEY2, HEYL, HGF, HHEX, HIBCH, HIF1A, HINT1, HIPK2, HIRA, HK1, HK2, HKDC1, HMBS, HMGA1, HMGB2, HMGB3, HMGCL, HMGCR, HMGCS1, HMGCS2, HMGN2, HMMR, HMOX1, HMOX2, HNF1A, HNRNPD, HNRNPU, HOPX, HOXB9, HOXC10, HOXD11, HPGD, HPN, HPRT1, HRAS, HRH1, HS3ST1, HSD11B1, HSD11B2, HSD17B10, HSD17B11, HSD17B4, HSD17B7, HSDL2, HSP90AA1, HSP90B1, HSPA4, HSPA4L, HSPA5, HSPA8, HSPA9, HSPB1, HSPD1, HSPE1, HSPH1, HTR1B, HTR1D, HTRA1, HTRA2, HUS1, HUWE1, HYCC2, ICAM1, ICAM4, ICOS, ICOSLG, ID1, ID2, ID3, IDH1, IDH2, IDH3A, IDH3B, IDH3G, IDI1, IDS, IDUA, IER2, IER3, IER5, IFI30, IFI44L, IFIH1, IFIT2, IFITM1, IFITM3, IFNAR1, IFNB1, IFNG, IFNGR1, IFNGR2, IFRD1, IGF1R, IGF2, IGF2R, IGFBP1, IGFBP2, IGFBP3, IGFBP4, IGFBP5, IGFBP6, IKZF1, IKZF2, IKZF4, IL10, IL10RA, IL10RB, IL12B, IL12RB1, IL13, IL13RA1, IL15, IL15RA, IL17RA, IL17RB, IL18, IL18R1, IL18RAP, IL1A, IL1B, IL1R1, IL1R2, IL23A, IL2RA, IL2RB, IL2RG, IL32, IL33, IL33R, IL36R, IL3RA, IL4, IL4I1, IL4R, IL5, IL6, IL6ST, IL7, IL7R, IL9R, ILF3, IMMT, IMP4, IMPDH2, INCENP, ING3, INHA, INHBA, INHBB, INHBE, INMT, INSIG1, INSL5, IP6K2, IPCEF1, IPO4, IPO7, IRAG2, IRAK1, IRAK2, IRAK4, IRF4, IRF6, IRF7, IRF8, IRF9, IRS2, IRS4, ISCA1, ISCU, ISG20, ITGA2, ITGA4, ITGA5, ITGA6, ITGAE, ITGAV, ITGB1, ITGB1BP2, ITGB2, ITGB3, ITGB4, ITGB5, ITGB8, ITGBL1, ITIH3, ITIH5, ITPA, ITPR2, JAG1, JAG2, JMJD6, JPT1, JUN, JUNB, JUP, KAT2A, KATNA1, KCNA3, KCND1, KCNE2, KCNJ2, KCNJ8, KCNMB1, KCNMB2, KCNN1, KCNN4, KCNQ2, KDELR3, KDM3A, KDM6B, KIF11, KIF13B, KIF15, KIF18B, KIF1B, KIF20B, KIF22, KIF23, KIF2C, KIF4A, KIF5A, KIF5B, KIF5C, KLF10, KLF2, KLF4, KLF6, KLF7, KLF9, KLHDC8A, KLHL24, KLK7, KLK8, KMT2D, KMT5A, KNL1, KPNA2, KPNB1, KRT1, KRT13, KRT15, KRT17, KRT18, KRT4, KRT5, KYNU, L1CAM, LALBA, LAMA1, LAMA2, LAMA3, LAMB3, LAMC1, LAMC2, LAMP3, LAMTOR5, LAPTM5, LARGE1, LAS1L, LAT2, LBR, LCK, LCLAT1, LCP1, LCP2, LDB1, LDHA, LDHB, LDHC, LDLR, LEF1, LEFTY2, LEPR, LFNG, LGALS1, LGALS3, LGALS7, LGMN, LIF, LIG1, LIG3, LITAF, LMNA, LMNB1, LOX, LOXL1, LOXL2, LPAR1, LPL, LRIG1, LRP1, LRPAP1, LRPPRC, LRRC15, LRRC8C, LSP1, LTA, LTA4H, LTB, LTBP2, LTBR, LTC4S, LUC7L3, LUM, LXN, LY6E, LY96, LYAR, LYN, LYPD3, M6PR, MACROH2A2, MAD2L1, MADD, MAFB, MAFF, MAGEE1, MAGIX, MALL, MAML1, MAML2, MAOA, MAOB, MAP2K3, MAP2K6, MAP3K1, MAP3K20, MAP3K6, MAP3K7, MAP3K8, MAP4K1, MAP6, MAP7, MAPK1, MAPK10, MAPK14, MAPK8, MAPK9, MAPKAP1, MAPKAPK2, MAPKAPK3, MARCKS, MARCO, MAST3, MATN2, MATN3, MBP, MCEE, MCL1, MCM2, MCM3, MCM4, MCM5, MCM6, MCM7, MDH1, MDH2, MDM2, ME1, MEFV, MEIS1, MEIS2, MELK, MEP1A, MEST, MET, METAP1, MFAP5, MFN2, MFSD6, MGLL, MGMT, MGP, MGST1, MGST3, MIF, MIX23, MKI67, MKNK1, MKNK2, MLH1, MLLT11, MLYCD, MMD, MMP1, MMP10, MMP11, MMP14, MMP2, MMP3, MMP9, MMS22L, MNAT1, MPC1, MPC2, MPG, MPHOSPH10, MPO, MPZL2, MRE11, MRPL11, MRPL15, MRPL34, MRPL35, MRPL40, MRPS11, MRPS12, MRPS15, MRPS22, MRPS30, MRTO4, MSC, MSH2, MSH5, MSR1, MSRA, MSX1, MT1E, MT2A, MTF2, MTHFD2, MTHFD2L, MTHFR, MTMR10, MTRF1, MTRR, MTX2, MUC1, MX1, MXD1, MXD3, MXD4, MXI1, MXRA5, MYBBP1A, MYBL2, MYC, MYCN, MYD88, MYH7, MYH9, MYL9, MYLK, MYO15A, MYO1C, MYO1E, MYOT, NAA38, NAGK, NAMPT, NAP1L1, NAP1L2, NASP, NBN, NCAN, NCAPD2, NCAPH2, NCBP2, NCK1, NCOA3, NCOR2, NCS1, NCSTN, NDC80, NDP, NDRG1, NDST1, NDST2, NDUFA1, NDUFA2, NDUFA3, NDUFA5, NDUFA6, NDUFA7, NDUFA8, NDUFA9, NDUFAB1, NDUFAF4, NDUFB1, NDUFB2, NDUFB3, NDUFB4, NDUFB5, NDUFB6, NDUFB7, NDUFB8, NDUFC1, NDUFC2, NDUFS1, NDUFS2, NDUFS3, NDUFS4, NDUFS6, NDUFS7, NDUFS8, NDUFV1, NDUFV2, NEDD4L, NEDD9, NEFH, NEK2, NELFB, NELFCD, NELFE, NF1, NFAT5, NFE2L2, NFIL3, NFKB1, NFKB2, NFKBIA, NFKBIB, NFKBIE, NFKBIZ, NFX1, NFYC, NGB, NGF, NHERF1, NHLH2, NIBAN1, NID2, NIN, NINJ1, NIP7, NKD1, NKX6-1, NLRP3, NME1, NME3, NME4, NMI, NMT1, NMUR1, NNMT, NNT, NOC4L, NOCT, NOD1, NOD2, NOG, NOL8, NOLC1, NOP16, NOP2, NOP56, NOS1, NOTCH1, NOTCH2, NOTCH3, NOTCH4, NPFFR2, NPHS1, NPM1, NPR2, NPY4R, NQO1, NQO2, NR0B2, NR1H4, NR3C1, NR4A1, NR4A2, NR4A3, NR6A1, NRCAM, NRIP2, NRP1, NRP2, NSD2, NSDHL, NT5C, NT5C3A, NT5E, NTF3, NTHL1, NTM, NUCLEOLIN, NUDT11, NUDT15, NUDT21, NUDT9, NUFIP1, NUMA1, NUMB, NUP107, NUP153, NUP205, NUP50, NUP98, NUPR1, NUSAP1, OAT, ODC1, ODF2, OGDH, OLR1, OPA1, OPHN1, OPRK1, ORC2, ORC5, ORC6, OSGIN1, OSM, OSMR, OSTC, OXA1L, OXSR1, OXT, OXTR, P2RX4, P2RX6, P2RX7, P2RY2, P2RY4, P3H1, P4HA1, P4HA2, PA2G4, PAFAH1B1, PAICS, PAK1, PAK4, PAM, PAN2, PANX1, PAX3, PAX4, PBK, PCBD1, PCDH7, PCDHB1, PCK1, PCNA, PCOLCE, PCOLCE2, PCP4, PCSK1N, PDAP1, PDCD1, PDCD1LG2, PDCD2L, PDCD4, PDE4B, PDE6B, PDE6G, PDGFA, PDGFB, PDGFC, PDGFRB, PDHA1, PDHB, PDHX, PDK1, PDK2, PDK3, PDK4, PDLIM1, PDLIM4, PDLIM5, PDP1, PDPN, PDS5B, PEA15, PECAM1, PEG3, PENK, PER1, PERP, PES1, PF4, PFKFB3, PFKL, PFKP, PFN1, PFN2, PGAM2, PGF, PGK1, PGLYRP1, PGM1, PGM2, PHB1, PHB2, PHF5A, PHGDH, PHKG1, PHLDA1, PHLDA2, PHLDA3, PHTF2, PHYH, PIDD1, PIGR, PIK3R3, PIK3R5, PIKFYVE, PIM1, PIN1, PITPNB, PITPNC1, PITX2, PKLR, PKP1, PLA2G12A, PLA2G2A, PLAC8, PLAG1, PLAGL1, PLAT, PLAU, PLAUR, PLCB1, PLCB2, PLCG1, PLEC, PLEK, PLEK2, PLG, PLIN2, PLK1, PLK2, PLK3, PLK4, PLOD1, PLOD2, PLOD3, PLPP1, PLPP3, PLPPR4, PLSCR1, PLVAP, PLXNB2, PMAIP1, PMEPA1, PML, PMM1, PMP22, PMPCA, PMS2, PNMT, PNN, PNO1, PNP, PNRC1, POLA1, POLA2, POLB, POLD1, POLD2, POLD3, POLD4, POLE, POLE4, POLH, POLL, POLQ, POLR1C, POLR1D, POLR1H, POLR2A, POLR2C, POLR2D, POLR2E, POLR2F, POLR2G, POLR2H, POLR2I, POLR2J, POLR2K, POLR3C, POLR3G, POLR3GL, POM121, POP7, POR, POSTN, POU2F1, PPA1, PPAN, PPARA, PPARD, PPARGC1A, PPBP, PPFIA4, PPIA, PPIB, PPM1A, PPM1D, PPP1CA, PPP1R15A, PPP1R3C, PPP1R8, PPP2R1B, PPP2R5B, PPP3R1, PPRC1, PPT1, PRAF2, PRC1, PRDM1, PRDX1, PRDX2, PRDX3, PRDX4, PRDX5, PRDX6, PRELID3B, PRF1, PRG2, PRIM1, PRIM2, PRKAA2, PRKAB1, PRKAG1, PRKAR2A, PRKCA, PRKCB, PRKCH, PRKDC, PRKG2, PRKN, PRMT2, PRMT3, PRMT5, PRNP, PROCR, PRODH, PROK2, PROP1, PRP4K, PRPS1, PRRX1, PRSS2, PSAT1, PSEN1, PSEN2, PSENEN, PSIP1, PSMA3, PSMA4, PSMB5, PSMB8, PSMC2, PSMC3IP, PSMC4, PSMC6, PSMD12, PSMD13, PSMD14, PSME1, PSME3, PSMG1, PSPH, PTAFR, PTBP2, PTCD2, PTCH1, PTEN, PTGER2, PTGER4, PTGFR, PTGIR, PTGS2, PTH1R, PTHLH, PTK2, PTPA, PTPN1, PTPN11, PTPN14, PTPN2, PTPRE, PTPRG, PTPRJ, PTPRR, PTRH2, PTS, PTTG1, PTX3, PURA, PUS1, PVR, PYGM, QDPR, QSOX1, RAB1A, RAB31, RAB40C, RABEPK, RABGAP1L, RAC1, RACGAP1, RACK1, RAD1, RAD21, RAD23B, RAD50, RAD51, RAD51AP1, RAD51C, RAD52, RAD54L, RAD9A, RAE1, RAF1, RALA, RALB, RALGDS, RAN, RANBP1, RAP1GDS1, RAP2B, RARA, RASA1, RASAL2, RASGRP1, RB1, RBBP7, RBL1, RBM14, RBM4, RBP4, RBPJ, RBX1, RCAN1, RCHY1, RCL1, RDH11, RDH16, REEP6, REG1A, REL, RELA, RELB, RELN, RETN, RETSAT, REV3L, RFC1, RFC2, RFC3, RFC4, RFC5, RGS1, RGS11, RGS16, RGS4, RHBDF2, RHOA, RHOB, RHOG, RHOH, RHOT1, RHOT2, RIBC2, RIGI, RIPK1, RIPK2, RIT1, RNASEH2A, RNASEL, RNF144B, RNF19B, RNH1, RNMT, ROCK1, RORA, ROS1, RPA1, RPA2, RPA3, RPL18, RPL36, RPN1, RPS12, RPS27L, RPS6KA1, RPS6KA3, RPS6KA5, RPTOR, RRAD, RRAGD, RRM2, RRM2B, RRP12, RRP8, RRP9, RSAD2, RTN1, RTP4, RXRA, RYR1, RYR2, S100A1, S100A10, S100A4, SAC3D1, SAP30, SAT1, SATB1, SBNO2, SC5D, SCAF4, SCARB1, SCARF1, SCD, SCG2, SCG3, SCG5, SCGB1A1, SCN10A, SCN1B, SCN9A, SDC1, SDC2, SDC3, SDC4, SDCBP, SDCCAG8, SDF2L1, SDHA, SDHB, SDHC, SDHD, SEC11A, SEC61A1, SELE, SELENBP1, SELENOP, SELENOS, SELL, SELP, SEMA3B, SEMA4D, SERINC1, SERP1, SERPINA10, SERPINA3, SERPINA5, SERPINB2, SERPINB5, SERPINB6, SERPINB8, SERPINC1, SERPINE1, SERPINE2, SERPINH1, SERTAD3, SESN1, SF3A3, SFN, SFPQ, SFRP1, SFRP4, SGCB, SGCD, SGCG, SGK1, SGMS2, SH3BGRL2, SHE, SHH, SHMT1, SHMT2, SHOX2, SIAH2, SIDT1, SIK1, SKAP2, SKI, SKIL, SKP1, SKP2, SLA, SLAMF1, SLBP, SLC11A2, SLC12A2, SLC12A3, SLC16A6, SLC16A7, SLC19A1, SLC19A2, SLC1A2, SLC1A4, SLC1A5, SLC20A1, SLC22A5, SLC25A1, SLC25A11, SLC25A12, SLC25A20, SLC25A23, SLC25A3, SLC25A4, SLC25A5, SLC25A6, SLC28A2, SLC29A2, SLC29A3, SLC2A1, SLC2A3, SLC2A5, SLC2A6, SLC30A3, SLC31A1, SLC31A2, SLC35D1, SLC37A4, SLC38A1, SLC38A3, SLC39A8, SLC3A2, SLC4A4, SLC5A5, SLC6A14, SLC6A3, SLC6A6, SLC6A8, SLC7A1, SLC7A11, SLC7A2, SLC7A5, SLCO2A1, SLIT1, SLIT2, SLIT3, SLPI, SMAD1, SMAD2, SMAD3, SMAD5, SMAD6, SMAD7, SMARCC1, SMC1A, SMC2, SMC3, SMC4, SMC6, SMPDL3A, SMPX, SMS, SMURF1, SMURF2, SNAI2, SNAP25, SNAP91, SNAPC4, SNAPC5, SNCB, SNN, SNRPB, SNRPD1, SNTB1, SNX14, SNX9, SOCS1, SOCS2, SOCS3, SOD1, SORD, SOX10, SOX9, SP1, SPAG5, SPARC, SPARCL1, SPC24, SPC25, SPHK1, SPHK2, SPOCK1, SPON1, SPP1, SPRED2, SPRR3, SPRY2, SPRY4, SPSB1, SPTAN1, SPTBN1, SPTBN2, SQLE, SQSTM1, SRD5A1, SRI, SRM, SRPX, SRSF1, SRSF10, SRSF2, SRSF6, SRXN1, SS18, SSR1, SSRP1, SSTR4, ST14, ST3GAL4, ST3GAL6, ST6GAL1, STAB1, STAG1, STAG3, STAM2, STARD4, STAT1, STAT2, STAT3, STAT5A, STBD1, STC1, STC2, STEAP3, STIL, STIP1, STK25, STMN1, STOM, STRN, SUCLA2, SUCLG1, SUCLG2, SULT2B1, SUPT4H1, SUPT5H, SUPV3L1, SURF1, SUV39H1, SWAP70, SYNCRIP, SYNGR2, SYNPO, SYT11, SYTL2, TACC3, TACR1, TACR3, TAF10, TAF12, TAF13, TAF1C, TAF6, TAF9, TAGLN, TANK, TAP1, TAPBP, TARBP2, TAS2R4, TAX1BP3, TBK1, TCEA1, TCF19, TCF7, TCF7L1, TCF7L2, TCHH, TCIRG1, TCL1A, TCN2, TCOF1, TDO2, TENM2, TENT4A, TENT5C, TES, TEX15, TFAP2B, TFB2M, TFCP2L1, TFDP1, TFF2, TFPI, TFPI2, TFRC, TG, TGFA, TGFB1, TGFB2, TGFB3, TGFBI, TGFBR1, TGFBR3, TGIF1, TGM1, TGM2, THBD, THBS1, THBS2, THEM4, THNSL2, THRB, THY1, TIAM1, TIMELESS, TIMM10, TIMM13, TIMM17A, TIMM50, TIMM8B, TIMM9, TIMP1, TIMP2, TIMP3, TIPARP, TIPIN, TJP1, TK1, TK2, TKTL1, TLE1, TLE3, TLR1, TLR2, TLR3, TLR7, TLR8, TLX1, TM4SF1, TM7SF2, TM7SF3, TMED2, TMEM100, TMEM158, TMEM176A, TMEM176B, TMEM45A, TMEM97, TMPO, TNC, TNF, TNFAIP2, TNFAIP3, TNFAIP6, TNFAIP8, TNFRSF11B, TNFRSF12A, TNFRSF18, TNFRSF1A, TNFRSF1B, TNFRSF21, TNFRSF4, TNFRSF8, TNFRSF9, TNFSF10, TNFSF11, TNFSF15, TNFSF9, TNIP1, TNIP2, TNNI1, TNNI3, TNNT2, TNPO2, TOB1, TOMM22, TOMM40, TOMM70, TOP1, TOP2A, TOR1AIP2, TP53, TP53INP2, TP63, TPBG, TPD52, TPD52L1, TPH1, TPI1, TPM1, TPM2, TPM4, TPRKB, TPST2, TPX2, TRA2B, TRAF1, TRAF2, TRAF4, TRAFD1, TRAIP, TRIAP1, TRIB1, TRIB2, TRIB3, TRIM33, TRIP10, TRIP13, TROAP, TSC2, TSC22D1, TSG101, TSHB, TSPAN1, TSPAN13, TSPAN7, TSPO, TSPYL2, TTC39B, TTK, TUBA4A, TUBB, TUBB2A, TUBG1, TWSG1, TXN, TXNIP, TXNRD1, TXNRD2, TYK2, TYMS, UBE2C, UBE2D3, UBE2L6, UBE2N, UBE2S, UBE2T, UBR7, UCHL5, UCK2, UFM1, UGDH, UGP2, UGT2B17, UMPS, UNC5C, UNG, UPF1, UPF3B, UPK3B, UPP1, UQCR10, UQCR11, UQCRB, UQCRC1, UQCRC2, UQCRFS1, UQCRH, UQCRQ, UROD, UROS, USH1C, USO1, USP1, USP11, USP12, UTP20, VAMP8, VAV2, VAV3, VCAM1, VCAN, VDAC1, VDAC2, VDAC3, VDR, VEGFA, VEGFC, VHL, VIM, VIP, VLDLR, VNN1, VPREB1, VPS28, VPS37B, VPS37D, VPS50, VTN, VWA5A, WARS1, WDR33, WDR43, WDR74, WDR90, WEE1, WIPF1, WLS, WNT1, WNT16, WNT2, WNT5A, WNT5B, WNT6, WNT7A, WRAP73, WRN, WSB1, WWP1, WWTR1, XBP1, XIAP, XPC, XPNPEP1, XPO1, XRCC6, YBX2, YKT6, YPEL1, YRDC, YTHDC1, YWHAB, YWHAH, ZBTB10, ZBTB16, ZC2HC1C, ZC3H12A, ZFP36, ZFP36L1, ZMAT3, ZNF112, ZNF277, ZNF292, ZNF365, ZNF639, ZNF707, ZW10, ZWINT
